Source: Rummagene, which extracts columns of genes from supplementary tables. Genes are given as human symbols even where the study used another organism, and not in the table's order.

Genes (8): IRF7, IRF1, IRF4, IRF3, IRF2, IRF9, IRF8, IRF5
Column: fcvm-11-1357343.nxml-Table_3-IRF

Paper: PMC11043610
